Paper: PMC5882120
Source: Rummagene, which extracts columns of genes from supplementary tables. Genes are given as human symbols even where the study used another organism, and not in the table's order.

Column: pone.0193875.s001.xls-NormalizedData-Symbol
Caption: function, accession number, fold-change and P-value for all differentially expressed transcripts are listed in **S1**  Normalized data.(XLS)  Click here for additional data file
Genes (1979): FGFR4 TGFBR2 ATP5MF MAN2A1 LAMA4 PRICKLE4 HMGB2 CA3 CHRNB1 MED13 EIF3I CTSB OXA1L GSTM3 SUCLG2 PAX7 TLR4 DTD1 GPX3 TIMP3 B3GAT3 SCAMP4 PCM1 MTIF2 P4HB GGTA1 LSM5 ARNT TUBG2 FZD4 CRYAB NDUFS2 PSMB9 RPL10A PSMB3 PSMC5 SLC2A8 ACAA2 IL2RG RPS13 PLB1 CSN2 CDK4 MT2A SNCA TWF2 GDI2 SLC16A1 LASP1 SNW1 CAV2 ATP6V0A1 GNG5 UHMK1 NHERF1 SERPINB6 CD40 CTSW GPI EZR SLC25A10 TNFRSF1A SPDEF GAMT MRPL12 DNAJC17 SPSB3 PCCA TRIM54 EIF1AD ATL2 TIMM22 C1GALT1C1 DNAJC12 DHRS7B UBA1 HSPB3 RPS2 MYH11 G6PD PI4K2B PHB1 ADRB1 SP3 SNX3 FDX1 ATP6V1H RAB33B DRP2 ADAMTSL4 HEATR1 FGF3 HSPG2 PRKAG2 ATP5F1D SLC1A5 FBN1 MRPL3 COA4 ANXA3 IQSEC1 LOXL3 LTF RPS7 SF1 PLOD3 TSFM FZD2 GNPTAB CEBPD PDHA1 MADCAM1 TCF12 ICAM1 PDLIM5 IFT20 ACVR2A PRKAB1 TADA3 SKI UBE2J2 PAX3 MYH3 ACTG1 AMH CIDEA ZNF212 ORMDL3 PFN1 MED1 ACSL5 COPZ1 ACTA1 CYB5R4 ALAS1 FBXO7 CCT4 SLC12A2 PASK ATP2A3 BMP4 PTTG1IP ATP2A1 TRIM14 TPM2 KDM1B LTBP2 DUSP11 UFC1 MYH10 C1orf35 ACVR1 LEPROT RAC2 MITF FLCN PLAT TRAP1 FOXC2 GLB1 ATP5PD CNKSR1 SRF AKAP7 CTSS MYH1 STAT5A ZNF354A RPS8 AZIN1 PITPNM1 SEMA4B NDUFS3 RETREG1 FHL1 TBCB AMPD1 PKNOX1 YWHAE COX7A2 DHRS4 BAK1 GPBAR1 ATF4 PSMD1 POMT1 USF1 CCNG1 SMYD2 MYL1 CA2 PDCD6 CYP2D6 COL3A1 EMP3 YWHAZ HIPK3 PDLIM7 ATP5ME PGM2 EMP2 ACADS RAB15 PLXDC1 NDUFV1 CRYBB1 XBP1 HDAC11 CERT1 SDS LMNA RPL7 TCF4 TEX264 USP5 CSNK2A2 ATP5F1E ACSS1 HOOK2 ID1 CHRNA7 GHITM SPTLC1 DNAJC7 PLS3 DDOST RPS6KA5 PKIA KLF16 FADS3 SLC37A4 ATP5PF SLK COX7A2L PLXNA2 TMOD3 ITGB2 ACOX1 CALM1 FBP2 ACADVL CHODL AKR7A2 PPP3CA FOXRED2 PEBP4 SCD5 NDUFAF2 MRPL4 HADHA COX6A2 SF3B6 VPS26C PABPC1 POMGNT1 PDE6D SDC2 UBE3B DMAC2L NAGPA ORMDL1 KDELR2 SP2 DDX5 DNAJC18 ATP5MC3 MYH9 MYL6B MRC2 CYP20A1 FST SEMA3C PIGM MAPT ALDOA MTMR1 CYCS MAP1B NEB SMARCA2 FAP SRSF7 MPI ISYNA1 PSMB5 ENO1 NDUFV3 SMTNL2 CHID1 RPS29 UBA7 PSMD9 RPL36A EIF2A EXT2 PRDX3 DDX20 RPL6 THBS1 SOX7 COX5A AIFM2 MMP17 TMT1A ATP5MC2 PGAM1 MEF2A CREBBP IDUA PLN CASP8 TAGLN IRF9 PYGM PIGT CRADD HSPA2 JMJD4 CLCN2 VCL ELN MYH8 COLGALT1 ATPAF2 LDHA G3BP1 CAV1 MFGE8 RAF1 MYO9B PGLS DNAJC19 TRMT1 ANXA7 AGPAT4 GPC2 FBXL7 TIMM23 FAU MDH1 DTX2 HTRA1 BECN1 PCTP MMP13 ARHGDIA PKIG DDX3X KCNN3 CHRND UBE2H NPM3 OGN HSF2 NR1H2 SALL1 EIF6 COX8A PHGDH OSBPL2 TMEM132A GMDS PSMD14 ZFAND5 PLTP SUCLG1 ATP1A2 HES1 CRLS1 SLC5A10 ALDH2 IL4R KGD4 CNN1 ENO3 S100G MLXIP ATE1 MTFR1 TSG101 ABCG2 IFNAR2 GABARAPL1 CCT5 THBS2 ZNF22 SESN1 PRM2 PRPF31 ACTN3 MRPL16 ADIPOR1 FHL2 CES2 OBSCN UBC KDM4B DLAT GAL3ST2 COL8A2 GPC1 COL9A3 RAB21 CPT2 GALT NDUFV2 FZD1 ATP1A3 FGFR1 SCAP PTRH2 MYL11 STAT5B PSMF1 ITGB3 ACTR1B ADHFE1 NFYC SNRPG TAP2 COL4A2 DICER1 HNRNPK CD200 HDAC1 PRCP JMJD6 GPX4 PDP1 PLOD1 HSPA4 CS SLC2A12 CDH13 DPM1 E2F6 ST8SIA1 SOD1 SQSTM1 ZYX MYL6 ASS1 UBA2 RASD2 DNAJA1 PGF DUSP15 DNAJC11 PCBP1 RPS15A PPARD POMC RNH1 IMP3 PLCD1 MRPS18B PRDX5 PRKDC NDUFB2 CSDE1 ATG9A PISD ATP5F1C ADORA2A RNF20 SMS POLR3C MYBBP1A RANGAP1 CALM3 ACOT2 SIGMAR1 GABARAP HSD3B7 SREBF1 MRE11 SREBF2 CAMK2G SERP1 ELL2 MYF6 S100A5 TLN1 TNNT1 CNN3 SAE1 RPS5 G6PC3 LMAN1 PSMB7 ECI2 COMP MRPS26 GRK2 MSRA GABPA CHRNE UBE2D1 FBLN1 PRKAG1 SLC35B1 AVPR2 SAFB2 DTX3 INHBA CTSH NDUFB7 EEF1A2 ADAMTS4 PIGL SLC25A12 SGCA GUSB POMGNT2 RHOA SPAG7 ATP6V1A GAL PSMA2 PSMB1 S100A4 CHKB CTSA NDUFA1 ACADM TFAM GDF1 SLC35A2 KCNK15 ANXA11 CAPN2 TECRL FKBP8 GM2A PC PECAM1 RUVBL2 AKAP8 UBE3A EWSR1 ST3GAL6 CROT ECE1 CREM TIMP1 TBC1D4 COL4A5 SMPX ANXA5 TMEM54 ALDH9A1 ALDH1A1 SERPINB5 SLC25A3 MDFI RPL34 FDFT1 PRKAA1 MRPS11 NAMPT IRAK1 CACNB1 UQCRB HSD17B10 BPGM PSMB10 RPL35A SMAD6 KLF3 LSM1 SLC22A6 AMD1 TRIM38 COL12A1 AP1S1 ZNF768 PSMB8 COL6A2 CMAS ERCC1 CCT2 XYLT2 RPL35 MPPED2 RPSA PSMD2 RPL26 G0S2 MYBPH PLCG1 MANBA ST3GAL5 NDUFB3 CDK6 RPL10 METTL15 PDE2A ST6GALNAC2 VEGFC SDHB AHSP EEF1B2 ITGAV ABCD4 DNAJA3 IMPA2 SNTB1 TLX2 TBCE PSMD12 NLE1 PSMD13 CYP17A1 SP140 KCNK12 RPS6 ADPRS ERCC3 ATP5F1B UQCRC2 TMEM59L CCDC47 APTX TNNI3 ROCK2 HS3ST6 BCAP29 FCGRT MRPL39 DDAH2 ATP1A1 ACAA1 MEF2C PLCB3 CAST ACBD7 PXMP2 HEYL FOXH1 B2M PSMB2 MMP16 KLF13 BDH1 NT5C2 NDUFAB1 SMTN SORBS1 TUBA8 APOA1 NBR1 MAOB MOSPD1 SLC6A17 APOE TIMM50 NDST2 CDIPT PCK2 ALDOC UGP2 COL13A1 DDO OGFOD2 VEGFB DGAT2 OSGEPL1 GPC4 RPL21 ATP6V1F PRTN3 TGM2 ACVR2B ACTG2 RPLP1 CTNNBIP1 RAD23B MVK HIF1A AK3 AANAT LOX PLIN1 CYB5B DNAJB1 TSC22D3 PNRC1 LBR ACACB GSTP1 UBE2E3 MSC SMC3 BCAP31 MAPK6 HCRTR1 NOLC1 BCAT2 IGFBP3 TUBA3C TUBA4A RPL5 KANK1 IMPA1 NKX1-2 KLF7 HABP4 RARG TFB2M THBS4 FABP4 NR2C2 PRSS2 COL18A1 F11R TMX4 CDK2 USP28 RPS19 CTBP1 DES UQCRFS1 STAT3 CLCN1 TANK CRHR2 ST3GAL3 PSMC2 MMP9 UBE2L6 DNAJC5 H1-3 KDM6A COX7C COL5A3 CCT8 MYOM2 TGDS FBXO15 NCF1 LOXL2 PPIB HYAL1 KLHL40 ACSL1 ZNF746 CARD9 KAT2B SEPHS1 ATP2B4 SEMA6A PSMD7 MAPK14 LGALS3BP PI4KA DNAJC3 NCBP2 CEBPB CLCN4 CLIC5 TGOLN2 CACNG8 PI4KB LGALS4 PCDH12 SPARC MED22 ASAP1 ATCAY ECM2 USF2 ATP6V0B CTSV NAGLU IGF2R GNAS NFKB1 PSMD8 MRPL22 CEBPZ DMTN GABRQ NRAP TRIM65 HSPA9 SLC25A25 ZFYVE26 SRGN PEX19 NUP43 ING4 FOXK2 PLP2 PTGIS MGA HBE1 B4GALT3 XPO7 FASTK NDUFA3 CCR10 PGK1 LAMC1 TUBA3E GRPEL1 HSPB2 PCCB M6PR SOD2 COX6B2 MYO19 CKMT2 CACNA1B EIF4G2 PICALM MRPL45 ITPR3 RNF2 RHOT2 MRPL57 GFOD2 RPL8 FBRS PDHB IDH2 PSMA7 DUSP1 WWOX GYG1 RPLP0 TRIM37 DCPS DMD INHA CAB39 ACR MB GPD2 ANXA1 CA7 DNAJB6 MAN2B1 ST3GAL4 HBZ FABP3 INS TNNT2 SDC4 STIP1 ETFDH IL6R NPTN MRPL9 ALDOB TSEN34 MRPS14 MSN SLC5A2 SOCS2 JCHAIN PSMA3 EBP LNPEP KAT8 IDH3B KLHL41 HSF2BP ACO2 PTMA RPS4X RNF130 RPL29 H3-3B NDUFB1 CD34 PSMA1 RPS12 COPS7A MMP23B HDAC3 MYH2 OVGP1 CRTC1 GAPDH ANKRD11 LOXL4 COL6A3 PSME4 NOTCH2 PCOLCE2 MCAM MYBPC1 NMRK2 COXFA4 CALD1 RPL37A RPS27L TPI1 UQCR11 CAT DNAJC14 GLUD1 NUP35 PGM2L1 ATP5F1A TNNI2 GTF2F1 KDM3B PGRMC1 PTPRCAP CHGA EIF3D FN1 DNAJB11 MT-ATP6 PIGV MRPL30 ATP6V1D APOBEC2 ATP5PB HNRNPH3 ADSS2 MAPKAPK3 EIF3G UBE2A AKR1A1 NDUFS4 DKK3 RPS23 COPS4 PAMR1 P2RY2 ASB8 CYC1 ATP5PO TUBB2A DARS2 ETFA ANKRD1 ARHGDIB SETD7 TUBB4B APOA4 CPT1B NOL6 CFL1 NDUFS6 SULT2B1 THOC3 PDK4 PVALB TUBD1 HSPH1 TIMP2 NEK3 CTRB1 EFNA4 ECHDC1 PSEN1 RPS11 FXYD1 COL6A1 ANXA8L1 SSBP1 MEA1 PSME2 RPL15 MYOZ2 MYOT CCN5 HADH MYOC TNFRSF6B MYO6 RRAD STARD8 FZD3 NQO1 UQCRC1 P4HA1 SLC35E3 SSR4 MSTN ITGA2B FADS1 DNAJC15 RPS3 ZNF184 TNNT3 MRPL1 CASQ1 CAPN1 SDHC UBE2T MAPRE2 DBNL COX5B HSF1 YEATS2 LONP1 ALDH1A2 THRAP3 SERPINB10 UBE2B PPARA NUP58 TRAFD1 HSD17B1 B4GALT1 BIRC3 MED27 SLC31A2 BTBD1 ANXA6 GRB2 CAPNS1 ACADL NDUFC1 TMSB4X SET WNT11 PSMC1 RPS14 ECHS1 GOSR1 MRPL15 CAPN3 AMY2A ABCG1 IRF5 POLD2 LIMD2 NDUFS7 CAPZB FTH1 PPP1R3C NDUFA2 RPL13 RPL32 ALG5 SLC16A6 CACNB2 NDUFA11 PRDX1 SGCB HSPB6 MYD88 PFKFB3 NNT SERPINE1 SELENOP DDX56 MAN2A2 H2BC21 NDOR1 OSGIN2 TFRC VIM ACHE PSME3IP1 WASF2 UCP3 FSTL1 P4HA2 JAK1 APEX1 FKBP4 KCNMA1 HSPA14 CPA1 DIABLO SYNCRIP TUBGCP6 FLNA RAB3IL1 B3GNT6 PFKFB1 ABRA RPL23 PRKCD HEXA TYW2 NDUFA5 GTF2F2 GOT2 EIF3B ACTB RARA NDUFA9 C1QBP CHST1 GFAP CRYZ TPM1 GCAT ARPC5L DNAJB2 PMP22 PSMA4 ADAM10 PINK1 ENG RBSN VCAM1 RPL27 NDUFA12 SMURF2 PIGQ ING2 PPP2CA PPP3CB NBL1 ZNF547 FGF1 ASCL2 DUSP23 CDC25A PARK7 IGF1R ATP1B3 NDUFA13 USP38 SGCG FLNC EMC3 IDH3G HMGCS1 LAMB3 MRPL52 CPA5 PIP4K2A SEC13 MFNG TCFL5 BLVRB BMP5 AKT1 MYBPHL GNPAT COX6A1 TIMP4 LDLR GAST ATP5IF1 MRPS9 SPTBN1 LARGE1 PSMC3 DNAJA4 ANP32B CALR LOXL1 APRT CIDEB NFYA ST3GAL2 NFIC ZER1 GAP43 MTCH2 MTM1 RPS28 NPBWR1 CDC42 ACO1 HSPA6 RPL17 PSMB4 ANXA2 EID1 CTNNBL1 CDC37 AVP TNXB SUPT7L CKS2 ABCC3 EIF4A2 CAPZA1 PRSS23 SDHD IL16 CHAD MRPL13 GOT1 SLC16A5 PRDX2 RSU1 ADRA2A MKNK1 NOTCH1 ASL APOM CASP4 RXRB JAG2 YWHAB HSPD1 PAFAH1B2 SPATS2 RPS20 PDK2 PIGH PRKACB CAPG YWHAG HINT2 VDAC2 LCMT1 ITGA7 TRIP4 MLLT11 MAN2C1 FSCN1 ADPRHL1 CAPN7 HNRNPH1 SDHA HSPBAP1 MRPL2 TOM1 RAB28 ATP6V0E1 PSMA6 DNAJA2 TPPP3 COXFA4L2 CREB3 FASN MYO1B MICAL2 ATP6V0D1 CDKN1C DLK1 ACTN1 HSBP1 RPS10 TARS1 DDX19A LYVE1 SLC2A1 LIG3 PLCD4 SELENOW TMOD1 CHRNG FHL3 PDS5B SCAMP2 TTLL3 PITPNA NPR2 ANXA4 PAOX POFUT2 CYP1A1 HK1 THAP11 HSPB8 SELENBP1 MSRB1 ADRB3 LCAT HSPE1 CAPN10 ART3 IDH3A RPS16 BGN CACNA2D1 ICAM3 ITGA5 PDK1 SDC3 GPA33 TBCD C1QC VEGFA HIBADH TNNC2 POMP NFXL1 RAB2A RPL27A MBP RPS21 CTSK CSRP3 PPP1R12A ECE2 LIPE PDIA3 F2RL2 DSTYK ARPC5 SDF2 ANKRD9 HSP90AA1 MATN2 FTL HDHD2 DNAJC21 ANKRD17 ATF7 COMMD5 CFD AKAP10 UIMC1 ACVRL1 PDK3 COL2A1 DHRS12 SCP2 PFKM ADRB2 CERCAM DNAJC16 CCKBR RASL12 YY1 ATP2A2 AKR1C4 PPP1CB ACAT1 NACA ABCB7 PDLIM4 ASB12 ITGB1BP2 RPLP2 ME1 TOMM40L NR3C1 WARS1 NASP THBS3 ESS2 CHMP1A SLC2A6 NOP53 ATP2B1 GPC3 IGFBP5 SCYL1 SLC25A1 GALNT1 OAZ1 TEX261 CLCN7 QKI SPOCK2 PSMD4 MYOG CTU2 CRYAA MCF2L AACS HMGCL MRPL43 PMPCB TXNIP NEXN CAPN6 LTBP3 NSD2 NDUFS5 B4GALT7 IGFBP6 MYO18B GSN CILP ETNK2 EIF3E RPL18 EMD MTPN CDH15 LUM HCFC1R1 FABP5 RPL37 PHYH CEBPA DGAT1 ATP6V0A2 TSPAN7 RPS27A PRKAA2 CDH5 CTSZ RGS2 ID2 MYL2 CRAT AXL PSMC4 EIF1B NFU1 IRF1 ANK1 EIF4EBP1 SCAMP3 NDUFA6 TLR6 PES1 SLC35A1 EMC8 MRPL17 PDLIM3 NDUFA7 VDAC1 SLA ITGB6 DDA1 TBP GPD1 COL8A1 STMN1 SRPX MLN EPN2 ANGPT1 TYRO3 LGALS12 TUBA1B TTN MGAT2 CLIC4 ALG13 FADS2 ELOVL2 MRPL27 HDGFL1 SIRT1 CCN2 NR1H3 CACNA1C DSTN GPX7 CTSC EIF2B3 NDUFC2 NAGK ANPEP CBX5 EIF3L GANAB RAC1 NID2 ACACA SLC25A11 NDUFA8 PIK3R1 COX6B1 HRC PRKACA CHST10 FNDC1 ACBD6 DAD1 EEF1A1 NUP160 HOXC6 ATP6AP1 CYBA PMF1 FZD9 DNAJB5 SIRPA ITGAL RPL30 CHST2 PRKAG3 HMGCR USP33 GLB1L PTGR3 SURF1 RPL12 SELENOK ITGB1 RBM3 EPHB4 HSP90AB1 FDXR FMOD CLU PTPRS FARP1 SMAD4 LPO RPS18 MYL4 CTSD COX7B HLF S100A12 PDLIM1 UBE2NL MYO1A LMAN2L AGTR1 TRAF6 GALNT11 PPP3R1 UGDH DECR2 AGO2 HS3ST3B1 CHI3L1 NUP93 AKT1S1 CDH4 MYO9A MRPL20 LIMS2 MYO10 TAF6 GLCCI1 TRAPPC6A ELF2 B4GALT4 PLD2 GALC BTG1 HSPB1 SSPN PSEN2 POLR1E UBE2V2 MAPRE3 ABLIM3 PIGY IGF1 CDK5 TMEM176A SFPQ ZNF750 F3 VDR KHDRBS3 CALCRL NDUFB4 ITGB7 UNC45A TGFB3 CABP2 ITM2B GRHPR CD36 TMOD4 U2AF1 KCNJ11 FIS1 PLOD2 YBX3 UCP2 ALG3 GYS1 ME3 RRAS2 HYAL2 AARS1 ZNF467 CTSF SENP6 MAPK1 TREM1 SLC27A1 FBL ORMDL2 SP1 MET MRPL18 COQ7 GLT8D1 CD151 MPG DNAJB4 L2HGDH CARHSP1 FRZB EEF2KMT MMUT CACNB3 GADD45A CNOT6 RRP1 NDUFB6 DDX39A PNN ALDH1A3 GMPPA S100A16 TSPO MX1 LIN7C AIP HMGB1 ITGB5 PEX16 DTX1 PTPRC TRMU ACTN2 PPIA PRRX2 ENSA RPS24 GPAM CTNNB1 RPS17 PABPC4 RAN AMIGO2 LMNB2 NOS3 LGALS3 MYOD1 LRRC2 RPL4 RPS4Y1 EIF2AK3 MPDZ CHRNA1 DAXX PTTG1 IVD IFT122 HDAC2 NTRK1 DCXR CDH22 TDG FGFR3 NAXE AGO3 METAP1 OXT TINF2 TBCA CHST14 HAX1 CYB561D2 HAGH PBXIP1 EIF4A3 TUBA3D PRNP MSS51 ADAMTS1 SULT1A1 PSMA5 PTGER4 RNF5 ADRA1B AK1 CLIC1 IFRD1 DNAJC13 FKBP9 MIF DYNLT1 TGIF1 PPARG GHR PTGER1 GPRASP1 SELP COQ3 MDH2 MYOM1 RPS3A COL4A1 MYLK2 LRRFIP1 LMO4 RARS1 RPL18A SHMT2 HRH1 POMT2 ELOVL5 TUBG1 NME6 NDUFB11 ATP6V1E1 SLC16A3 FKBP11 TARS2 CDKN1A RAPGEF2 PLA2G12A ABCC1 DNAJB9 OGFOD1 E4F1 AGL EIF3C ETS2 MRPS17 AOX1 SPARCL1 SERPINA5 ASNS ATP6V1B2 MRPL41 PDGFB RDH5 NUP85 AGPAT1 CFL2 ATP6V1C1 SLC25A5 PAM TUFT1 ANKRD49 SNX9 CARD11 LTB4R ITGB1BP1 SELENON STBD1 SERPINH1 NANP SLC12A7 RPL24 MGP MAP4 COX7A1 DHX8 MYO18A THRA CHRNA3 MRPL32 LMOD2 GTF2H5 HDGF ELF3 SMAD3 BCAS2 CYB5R1 SYTL2 PRICKLE3 NDUFB10 EIF2B2 SERP2 PKM EIF2B4 PEPD DFFB HSPA12B JUN INSR SON ARL6IP4 SRRT PTH1R IFT172 MRPS34 CTCF IGF2 PRDX6 CRYZL1 PSMB6 MATR3 GEM SYNPO SLC1A4 PIGS U2AF2 CALM2 COL1A1 AEBP2 MRPL11 CKB CAPZA2 TMSB10 DBI COL9A2 ADRA1A EIF5A PFKFB2 PROCR B3GALNT1 HDAC5 C7 MED4 COMMD9 CSNK2A1 UBE4A PIK3CA MYOM3 CKM OS9 TULP3 AUP1 MYH4 SCD IVNS1ABP LRP5 TOPBP1 SUMO1 NDUFS1 LPL GALK2 DTNB LDHB TUBB6 NOTCH4 CCS FAS DNAJC4 SYNGR2 NPM1 BTF3 RPL9 GDF2 CAVIN3 DCN COQ8A GADD45B CLEC11A TMEM134 MT1E FZD7 SMAD2 JUNB ODC1 EIF3H MTFMT RPL7A PLCB4 SERPINB4 LZTFL1 MYOZ1 PLAU S100A1 CASP6 PSME1 NDUFS8 NDRG2 RPS9 DNAJB14 TUFM DPM3 BAP1 ACTA2 RPL14 NAE1 SFRP5 LMO7 POLM ACADSB S100A11 HCRT SMAD7 LMOD1 HSPA5 RNPEPL1 PPWD1 MMP2 TACC2 PSMD6 SOCS3 TGFB1I1 DNAJB12 PGAM2 TNNC1 GPT DNAJC10 IGFBP4 CDC20 VTN CSF1R MYL9 DAZAP2 FOS EIF4E3 S100A10 ATP2C1 VPS28 LDB3 ITPR1 SGSH EIF4E2 ATP5MG BASP1 PRPF19 AARSD1 DLD GIPC1 NUP188 RNF4 ATP6V1G1 CLNS1A FNDC4 FAHD2A ACTC1 RPL36AL NDUFB5 ITGA11 HSPA1A TP53 TPM3 SLC2A3 NDUFB9 OSBP PPP2R5A RIDA LEPROTL1 SLC2A4 FADD COL1A2 HSPA8 DNPH1 FRMD8 ATP6V0C NGLY1 CCT6A USP25 ADAMTS9 MRPL49 SLC29A1 PPIF RTN4 P2RY1 LGALS1 GAA DUSP9 PLIN2 VAMP2 NDUFB8 NID1 TUBB3 RPL19 CAMK2A GYG2 CRYL1 GLTP TNFRSF1B SEMA4A COLEC12 HK2 MYH7 CDK5R2 ACLY SELL TOP1 STAT2 ST6GAL2 TCAP RPL31 IL13 EIF5 RPS25 PSMD5 GDAP1 NDUFA10 UBL5 AHSA1 USP22 TJP3 GLUL MTHFD1 RXRA CASP3 TIE1 ATP5MC1 ARPP19 NUP210 MYLK SHISA2 FURIN IDH1 NARF PPARGC1A FBP1 ARHGAP22

Column: pone.0193875.s002.xls-Sheet1-Gene_Name; pone.0193875.s002.xls-Sheet1-Symbol
Caption: number, fold-change and P-value for all differentially expressed transcripts are listed in S1 and **S2**  Gene expression analysis.(XLS)  Click here for additional data file
Genes (91): PCBP1 EIF4EBP1 SPARC RPS19 TMOD4 DUSP15 FBXL7 SDHB TTN SLC37A4 PSMD8 GPC3 POMP GADD45B MYF6 TUBB2A DES FASN RPL6 COL3A1 GPX3 ELOVL5 ARPC5 DLK1 RPL18 AIFM2 ZER1 HSF1 LAMA4 IGF2 ANXA2 FAHD2A HMGCR RTN4 COL18A1 CD36 DNAJC5 ACACB YBX3 RPS5 PSMD7 FGFR1 SRGN ESS2 EIF3I EEF1A1 RPL10 ATF4 ATG9A SYNGR2 SUPT7L TPM2 OBSCN TCAP B3GAT3 TCF12 KCNMA1 FKBP8 AUP1 CAV2 VIM GNPAT CKB SYTL2 RPS14 PSMC2 GDI2 PRDX5 HADHA SERPINB6 FABP3 MYOZ1 DNAJC18 RAC1 PLAT HIF1A MYOM1 CLIC1 LDLR ANXA5 ATP1A2 ACLY TUBB6 DNAJB6 RPS9 CAT ALDOA TMX4 ST3GAL3 MYOT ERCC1
